Source: Rummagene, which extracts columns of genes from supplementary tables. Genes are given as human symbols even where the study used another organism, and not in the table's order.

Genes (14): GGTA1, CD55, GHR, B4GALNT2, CD47, TFPI, HLA-E, CD59, B2M, CD46, ENTPD1, HMOX1, THBD, PROCR
Column: v319.xml-Table_1-Gene

Paper: PMC11218470
